Paper: PMC6093935
Gene lists read by software from the paper's tables and supplementary files (Rummagene). Names were converted to human gene symbols, whatever the organism studied; row order is not kept.

Column: 41467_2018_5512_MOESM4_ESM.xlsx-3-Supplementary_Data_3_pQTLs_with_reference_SNP_cluster_IDs_from_1000-Genomes-imputed_GWAS_and_Exome_Chip_variants_using_hg_build_37; 41467_2018_5512_MOESM6_ESM.xlsx-5-Supplementary_Data_5_Pruned_pQTL_SNPs_LD_r_2_0_1_from_1000-Genomes-imputed_GWAS; 41467_2018_5512_MOESM7_ESM.xlsx-6-Supplementary_Data_6_Summary_of_Sentinel_pQTL_loci; 41467_2018_5512_MOESM11_ESM.xlsx-10-Supplementary_Data_10_Replication_of_sentinel_pQTLs_in_external_cohorts_and_previous_GWAS
Caption: 11,806 cis-pQTL variants (at P < 1.25E−7, linear regression model unless otherwise stated) for **4**  Supplementary Data 3
Genes (47): ADAM15, ADM, AGER, AMBP, ANGPTL3, APOB, B2M, BCHE, C2, CCL2, CD14, CD40LG, CD5L, CDH13, CLEC3B, CLU, CNTN1, COL18A1, CRP, CXCL16, DPP4, EFEMP1, FGF23, FGG, GDF15, GP5, GRN, HPX, IGFBP1, IGFBP2, IL6ST, KLKB1, LDLR, LPA, MCAM, MMP8, MMP9, MPO, NCAM1, NRCAM, PMP2, PON1, REG1A, SAA1, SELP, SERPINA10, TIMP1

Column: 41467_2018_5512_MOESM10_ESM.xlsx-9-Supplementary_Data_9_Insertion_deletion_polymorphisms
Caption: Among our **10**  Supplementary Data 9
Genes (47): ADAM15, ADM, AGER, ANGPTL3, APOB, B2M, BCHE, C2, CCL2, CD14, CD163, CD40LG, CD5L, CDH13, CLEC3B, CNTN1, COL18A1, CRP, CXCL12, CXCL16, DPP4, EFEMP1, FGF23, FGG, GDF15, GP5, GRN, HPX, IGFBP1, IGFBP3, IL6ST, KLKB1, LDLR, LPA, MCAM, MMP9, MPO, NCAM1, NRCAM, PMP2, PON1, REG1A, SAA1, SELP, SERPINA10, SERPINE1, TIMP1

Column: 41467_2018_5512_MOESM12_ESM.xlsx-11-Supplementary_Data_11_Overlap_of_pQTL_variants_from_1000-Genomes-based_GWAS_with_eQTLs
Caption: associated with gene expression only (p1), protein level only (p2), or with both traits (p**12**)  Supplementary Data 11
Genes (44): ADAM15, ADM, AGER, AMBP, ANGPTL3, APOB, B2M, BCHE, C2, CCL2, CD14, CD40LG, CD5L, CDH13, CLEC3B, CNTN1, COL18A1, CRP, CXCL16, DPP4, EFEMP1, FGF23, FGG, GDF15, GP5, GRN, IGFBP1, IL6ST, KLKB1, LDLR, LPA, MCAM, MMP8, MMP9, MPO, NCAM1, NRCAM, PMP2, PON1, REG1A, SAA1, SELP, SERPINA10, TIMP1

Column: 41467_2018_5512_MOESM12_ESM.xlsx-11-Unnamed_14
Caption: associated with gene expression only (p1), protein level only (p2), or with both traits (p**12**)  Supplementary Data 11
Genes (154): ABO, ADM, AGPAT1, AIF1, ALDH2, APBB3, ARRB2, ART4, ATP1B1, ATP2B1, AXIN1, BAG6, BTN3A2, BUD13, C12orf60, C2, CALR, CAMTA2, CARF, CBL, CCDC88A, CD14, CD40LG, CD93, CLEC3B, CLHC1, COL5A1, CPOX, CRIP1, CSNK2B, CST3, CXCR6, CYP20A1, CYP4V2, DCBLD2, DCPS, DDAH2, DMXL2, DXO, DYRK3, ELAPOR1, ELL, ERP27, EXOSC7, F5, FAM117B, FCRL1, FCRL2, FCRL3, FCRL5, GABBR1, GBP4, GBP5, GNAI3, GPANK1, GSTM3, GTF2H1, GUCY2C, H2AJ, HIGD1B, HLA-DOB, HLA-DPA1, HLA-DPB1, HLA-DQB2, HLA-DRA, HLA-F, HPS5, HSPA1L, ICA1L, ICAM3, ICAM4, IFI27, IFI27L1, IL18, IL6ST, KLKB1, LDHA, LDHC, LRRC25, LST1, LUC7L, LY6G5C, METTL18, MGP, MICB, MMP8, MPO, MRPL28, MTHFR, MYADM, NAPB, NCR3, NDUFA2, NECTIN2, NME4, NRBP1, NUP133, OAS2, ORM1, ORM2, P2RX4, PAFAH1B2, PCID2, PGAP6, PIK3C2A, PLOD1, PLRG1, PON2, PPP4R3B, PPP4R4, PROZ, PRRC2A, PSAP, PSRC1, RAD51C, REX1BD, RICTOR, RRBP1, SBF2, SELL, SELP, SERPINA1, SGCE, SH2B3, SIDT2, SIK3, SKIC2, SLC22A1, SLC44A4, SLC5A6, SMG8, SORT1, SPTSSB, SRA1, STN1, SUCO, TAGAP, TCF19, TEX14, THBD, TLR3, TNF, TRIM10, TRIM26, TRIM27, TSBP1, TUBB, USP4, ZMAT2, ZMIZ1, ZNF197, ZNF501, ZNF502, ZPR1

Column: 41467_2018_5512_MOESM9_ESM.xlsx-8-Supplementary_Data_8_Rare_pQTL_variants_from_Exome_Chip
Caption: (at P < 1.25E−7, linear regression model unless otherwise stated) for 40 proteins and 47**9**  Supplementary Data 8
Genes (13): AGER, AMBP, C2, CD14, CLU, FGG, GRN, IL6ST, KLKB1, MPO, PON1, SELP, SERPINA10

Column: 41467_2018_5512_MOESM8_ESM.xlsx-7-Supplementary_Data_7_pQTL_variants_in_protein_coding_regions
Caption: variants (with Reference SNP cluster IDs) associated with 57 proteins (Supplementary Data 3), including 11,**8**  Supplementary Data 7
Genes (37): ADM, AGER, AMBP, ANGPTL3, APOB, B2M, BCHE, C2, CCL2, CD14, CD5L, CDH13, CLEC3B, CLU, CNTN1, COL18A1, CRP, CXCL16, EFEMP1, FGF23, FGG, GDF15, GRN, IGFBP1, IL6ST, KLKB1, LDLR, LPA, MCAM, MMP8, MMP9, MPO, PON1, REG1A, SELP, SERPINA10, TIMP1

Column: 41467_2018_5512_MOESM8_ESM.xlsx-7-Unnamed_7
Caption: variants (with Reference SNP cluster IDs) associated with 57 proteins (Supplementary Data 3), including 11,**8**  Supplementary Data 7
Genes (164): ABCB10, ABO, AGER, AGPAT4, AMBP, AMIGO1, APBB3, APOA5, APOC3, APOE, ARHGDIB, ART4, AXIN1, BCHE, BUD13, C1orf167, C2, C6orf15, CACFD1, CAMSAP3, CASD1, CCHCR1, CCR2, CD5L, CDH23, CDSN, CELSR2, CFB, CHTF18, CLCN6, CLEC3B, COL18A1, COL1A2, CP, CST3, CST4, CST9, CYP20A1, CYP4V2, DND1, DXO, EGFL8, EPX, EXOSC7, F11, F5, FCRL1, FCRL3, FCRL4, FCRL5, FGB, FGG, FUT2, GCKR, GLTPD2, GPANK1, GPATCH8, GYG1, HARS1, HARS2, HLA-B, HLA-C, HLA-DQB1, HLA-DRA, HLTF, HNF1A, HPS3, ICAM1, ICAM5, IGF2R, IL6ST, ITGA2B, ITIH2, IZUMO1, KIAA2013, KLKB1, KNG1, LPA, LRRC25, LTA, MAMSTR, MCAM, MGP, MICA, MMP8, MMP9, MPO, MRPL28, MTHFR, MTMR4, MUC22, MYBPHL, NAPB, NOTCH4, NPPA, NPPB, NUCB2, NUP133, OASL, P2RY2, PCDHA1, PCDHA10, PCDHA11, PCDHA12, PCDHA2, PCDHA3, PCDHA4, PCDHA5, PCDHA6, PCDHA8, PCDHA9, PCDHAC1, PCDHAC2, PGAP6, PHKG2, PIGC, PLG, PON1, PON2, PON3, PPP1R9A, PPT2, PRRC2A, PSRC1, RAPH1, RASIP1, REG3G, RNF40, RNF43, RNF5, SELP, SEPTIN4, SERPINA1, SERPINA10, SERPINA6, SFTA2, SH2B3, SKIC2, SLC22A1, SLC22A2, SLC22A3, SLC2A6, SLC35A4, SLC4A9, SORT1, ST3GAL4, STKLD1, SYPL2, TAP2, TCF19, TEX14, TMCO6, TNFRSF10C, TNXB, TSBP1, TSPOAP1, VARS2, VMO1, VWA7, WDR55, ZBTB12, ZMAT2, ZNF335, ZPR1

Column: 41467_2018_5512_MOESM13_ESM.xlsx-12-Supplementary_Data_12_Proteins_with_75_probability_of_colocalization_with_eQTLs
Caption: We integrated our pQTL variants with 22**13**  Supplementary Data 12
Genes (21): ADM, AGER, AMBP, C2, CD14, CD5L, CLEC3B, COL18A1, CXCL16, FGG, GDF15, GP5, GRN, IL6ST, MCAM, MMP8, MMP9, MPO, SAA1, SELP, SERPINA10

Column: 41467_2018_5512_MOESM13_ESM.xlsx-12-Unnamed_1
Caption: We integrated our pQTL variants with 22**13**  Supplementary Data 12
Genes (25): ADM, ATP13A3, CBL, CD14, COL18A1, CST3, CXCL16, F5, FCRL3, HIGD1B, HPS5, ICAM3, IL6ST, MFN2, MGP, MMP8, MMP9, NCR3, ORM1, PBX2, PGPEP1, PLRG1, SERPINA1, SUPT4H1, ZNF502

Column: 41467_2018_5512_MOESM14_ESM.xlsx-13-Supplementary_Data_13_pQTL_variants_that_coincide_with_coronary_heart_disease_GWAS_SNPs; 41467_2018_Article_5512.nxml--Measured_protein
Caption: on circulating protein levels were causally regulated by the expression of cis-eGenes (Supplementary Data **14**)  Supplementary Data 13
Genes (8): APOB, B2M, CRP, GRN, IL6ST, LPA, MCAM, SELP

Column: 41467_2018_5512_MOESM15_ESM.xlsx-14-Unnamed_1
Caption: BCHE, PON1, MCAM, MPO, and cystatin C (P < 0.05; MR test; Supplementary Data **15**)  Supplementary Data 14
Genes (7): APOB, B2M, CRP, GRN, IL6ST, MCAM, SELP

Column: 41467_2018_5512_MOESM16_ESM.xlsx-15-Supplementary_Data_15_Mendelian_randomization_test_results_for_protein_associations_with_coronary_heart_disease_risk
Caption: of inter-individual variation explained by some pQTL variants were large. For example, cis-pQTL variant rs94**1**  Supplementary Data 15
Genes (5): BCHE, LPA, MCAM, MPO, PON1

Column: 41467_2018_Article_5512.nxml--Protein
Caption: proteins with (a) major CHD events (recognized myocardial infarction or CHD death; n = **2**)  Protein associations with coronary heart disease events and cardiovascular disease death in Framingham Heart Study participants with long-term follow-upHazards ratio (95% CI)APOBB2MCRPGMP140GRNLPAMCAMsGP130sICAM1PON1BCHEMPOCystatin C
Genes (11): APOB, B2M, BCHE, CRP, GRN, IL6ST, LPA, MCAM, MPO, PON1, SELP

Column: 41467_2018_5512_MOESM1_ESM.xlsx-1-Supplementary_Data_1_Protein_Biomarker_assay_performance_metrics_and_inclusion_criteria
Caption: prior evidence of association with CVD, were measured in 7333 FHS participants (Supplementary Data **1**)  Supplementary Data 1
Genes (57): ADAM15, ADM, AGER, AMBP, ANGPTL3, APOA1, APOB, B2M, BCHE, C2, CCL2, CD14, CD163, CD40LG, CD5L, CDH13, CLEC3B, CLU, CNTN1, COL18A1, CRP, CXCL12, CXCL16, DPP4, EFEMP1, FGF23, FGG, GAPDH, GDF15, GP5, GRN, HPX, IGF1, IGFBP1, IGFBP2, IGFBP3, IL6ST, KLKB1, LDLR, LPA, MCAM, MMP8, MMP9, MPO, NCAM1, NRCAM, PMP2, PON1, PPBP, REG1A, SAA1, SELP, SERPINA10, SERPINE1, TIMP1, TSC22D3, VEGFA

Column: 41467_2018_5512_MOESM1_ESM.xlsx-1-Unnamed_2
Caption: prior evidence of association with CVD, were measured in 7333 FHS participants (Supplementary Data **1**)  Supplementary Data 1
Genes (70): ADAM15, ADM, AGER, AMBP, ANGPTL3, APOA1, APOB, B2M, BCHE, BGLAP, C2, CCL2, CD14, CD163, CD40LG, CD5L, CDH13, CFD, CLEC3B, CLU, CNTN1, COL18A1, CP, CRP, CST3, CXCL12, CXCL16, DPP4, EFEMP1, FGF23, FGG, GAPDH, GDF15, GP5, GRN, HPX, ICAM1, IGF1, IGFBP1, IGFBP2, IGFBP3, IL6ST, KLKB1, LDLR, LEP, LEPR, LPA, MB, MCAM, MGP, MMP8, MMP9, MPO, NCAM1, NOTCH1, NPPB, NRCAM, ORM1, PMP2, PON1, PPBP, REG1A, RETN, SAA1, SELP, SERPINA10, SERPINE1, TIMP1, TSC22D3, VEGFA
